Paper: PMC11725236
Source: Rummagene, which extracts columns of genes from supplementary tables. Genes are given as human symbols even where the study used another organism, and not in the table's order.

Column: jir-18-367.nxml-Table_1-Genes
Genes (15): APOL1, C4BPA, COL18A1, CSK, FCGR2B, GNLY, GZMK, HAVCR2, PTGDS, RAB2A, SFTPD, SIGLEC12, SMAP1, TCN2, TEK
